Paper: PMC9361544
Gene lists read by software from the paper's tables and supplementary files (Rummagene). Names were converted to human gene symbols, whatever the organism studied; row order is not kept.

Column: 13059_2022_2740_MOESM2_ESM.xlsx-297_fusions_reported_in_COSMIC-left
Caption: To start with, we collected **2**  Additional file 2: Table S1. Curated oncogenic fusions from the COSMIC and TumorFusions databases
Genes (175): SET, ARFIP1, SUSD1, IRF2BP2, SLC22A1, CRTC1, TBL1XR1, CD74, SSH2, PCM1, SEC31A, MARK4, CLTC, PLXND1, FUS, NPM1, TRIM27, ATG4C, UBE2L3, LIFR, SSBP2, KMT2A, ATIC, RANBP2, TAF15, CDH11, ACBD6, HIP1, EIF3K, TPM3, CANT1, EIF3E, GOLGA5, NFIA, RGS22, FGFR1, ESRP1, EWSR1, YWHAE, NF1, NUP214, ZNF700, MSN, PWWP2A, KLC1, SLC26A6, GPBP1L1, EPC1, PRCC, SLC45A3, DNAJB1, HEY1, HERPUD1, HOOK3, TPM4, ERC1, BCR, NFIX, DCTN1, SRGAP3, MEAF6, MKRN1, TMPRSS2, AKAP9, AGPAT5, NACC2, COL1A1, TADA2A, TP53, THRAP3, GATM, FN1, PPFIBP1, HAS2, PRKAR1A, NUP98, PAX7, CLIP1, HNRNPA2B1, CARS1, TCEA1, CCDC6, MYB, SND1, NOTCH1, TCF3, TFG, KIAA1549, ACSL3, ETV6, QKI, PAX3, MBOAT2, KLK2, CDKN2D, FBXL18, TECTA, SFPQ, AGTRAP, DDX5, RUNX1, ASPSCR1, PTPRK, WDCP, NONO, CHCHD7, GOPC, CLCN6, SDC4, PAX8, NDRG1, RAF1, KTN1, GNAI1, HACL1, ZC3H7B, FAM131B, VTI1A, NTN1, ACTB, STIL, NUP107, BRD3, NCOA4, VCL, MIA2, ZCCHC8, LSM14A, SS18, CIC, RNF130, LRIG3, HMGA2, FGFR3, PLA2R1, BRD4, MN1, SQSTM1, NAB2, TRIM33, TCF12, SS18L1, CEP89, CNBP, FCHSD1, LMNA, PAX5, PML, INTS4, EZR, SEC16A, TRIM24, ZSCAN30, EML4, RBM14, DHH, JAZF1, HLA-A, CBFA2T3, JPT1, MYO5A, GMDS, MBTD1, ARID1A, IL6R, KIF5B, OMD, CTNNB1, SHTN1, SLC34A2, ERO1A, BBS9, CRTC3, COL1A2, STRN

Column: 13059_2022_2740_MOESM2_ESM.xlsx-297_fusions_reported_in_COSMIC-right
Caption: To start with, we collected **2**  Additional file 2: Table S1. Curated oncogenic fusions from the COSMIC and TumorFusions databases
Genes (169): CREBBP, ERG, PDGFB, NUTM2B, CBL, BRAF, AFF3, TOP3A, ABI2, MAST1, PDE8B, CYP39A1, WDFY2, NCOA1, PLAG1, NCKIPSD, ETV5, CREB1, SARNP, ABL1, DAB2IP, RSPO3, CEP170B, FHDC1, PRRC1, TACC1, LASP1, FBXO38, RARA, TET1, CT45A2, MLLT11, NTRK2, AFF4, RUNX1T1, ATP8B2, ITPR2, DUX4, BTBD18, CREB3L2, NFATC1, SUZ12, FEV, USH1G, MCPH1, MAML2, NFIB, FLI1, COX6C, GAS7, FOXO3, AFDN, ROS1, TACC3, NUTM1, AFF1, YY1, FOXO4, FOXO1, SSX1, PTBP3, ELL, WIF1, FRYL, ABI1, ZNF384, RAF1, ZNF703, CIP2A, ETV4, TP63, CDX1, EBF1, MYO1F, BCOR, WT1, MAPRE1, PDS5A, ALK, ARHGEF12, ATF1, SP3, GLI1, TCF7L2, FHIT, NTRK1, NUTM2A, ETV6, NFATC2, TBCEL, KDM5A, MLLT10, SH3GL1, SSX4, BAIAP2L1, PACS1, JAK2, EPS15, GEMIN2, RBMS1, CCNB1IP1, NRIP3, FERMT2, RNF216, GLIS2, EHF, TAL1, ARHGAP26, ERCC2, PPARG, MLLT3, MAST2, RET, LHFPL6, SYCP1, NUP214, GPHN, EZHIP, CUTA, PHF1, MLLT1, GABBR2, LPP, ALDH2, NR4A3, RSPO2, CREB3L1, GMPS, ACLY, DDIT3, ASIC2, PKD1L1, PATZ1, ETV1, KRAS, MLLT6, TFE3, SSX2, PICALM, USP6, STAT6, CASP8AP2, LGR5, POU5F1, RAD51B, DAZL, EP300, RRP15, EEFSEC, PRKAR2A, NCOA2, GAB2, NOTCH1, RHEBL1, NTRK3, RUNX1, PRKCE, KNL1, ZFYVE19, SMARCA5, SORBS2, PBX1, ACTN4, ELK4, PDGFRB, TMCC1, NRG1, ZNF444, PRKACA

Column: 13059_2022_2740_MOESM2_ESM.xlsx-58_inter_leukemia_fusions-left
Caption: To start with, we collected **2**  Additional file 2: Table S1. Curated oncogenic fusions from the COSMIC and TumorFusions databases
Genes (10): BCR, SSBP2, FUS, KMT2A, TCF3, NUP98, ETV6, PCM1, EWSR1, PML

Column: 13059_2022_2740_MOESM2_ESM.xlsx-58_inter_leukemia_fusions-right
Caption: To start with, we collected **2**  Additional file 2: Table S1. Curated oncogenic fusions from the COSMIC and TumorFusions databases
Genes (50): ABI1, ARHGAP26, FOXO4, LPP, KNL1, CREBBP, MLLT3, ZNF384, MLLT1, DAB2IP, LASP1, PBX1, MLLT6, NCKIPSD, RARA, AFF4, MAPRE1, AFF3, ERG, GPHN, JAK2, MLLT11, GAS7, ZFYVE19, ABI2, SH3GL1, MYO1F, RUNX1, CASP8AP2, NTRK3, KDM5A, AFDN, PDS5A, TOP3A, FOXO3, SARNP, EEFSEC, TET1, SORBS2, EPS15, PRRC1, EP300, ABL1, CIP2A, ELL, MLLT10, AFF1, CT45A2, ACTN4, GMPS

Column: 13059_2022_2740_MOESM2_ESM.xlsx-138_inter_solid_tumor_fusions-left
Caption: To start with, we collected **2**  Additional file 2: Table S1. Curated oncogenic fusions from the COSMIC and TumorFusions databases
Genes (90): TPM3, KLC1, MSN, CLIP1, LSM14A, PPFIBP1, GMDS, JAZF1, CD74, KTN1, SQSTM1, SS18L1, IRF2BP2, RNF130, ERC1, CDKN2D, GOLGA5, CTNNB1, NDRG1, TRIM33, TMPRSS2, FCHSD1, EWSR1, NPM1, CLCN6, CNBP, TP53, EIF3K, OMD, PWWP2A, HERPUD1, PAX7, COL1A1, UBE2L3, ACSL3, PAX8, CRTC1, THRAP3, RGS22, TCF12, KIF5B, TRIM24, PAX3, ZCCHC8, FUS, QKI, AGTRAP, MYB, KLK2, CDH11, LRIG3, CEP89, SLC45A3, SHTN1, NFIA, VCL, ESRP1, HOOK3, PRCC, ZSCAN30, ASPSCR1, TADA2A, KMT2A, SS18, SEC31A, MEAF6, TFG, MYO5A, SFPQ, ACTB, GATM, HMGA2, CIC, CRTC3, ZC3H7B, TAF15, PRKAR1A, EPC1, PCM1, TRIM27, CLTC, MBTD1, FGFR3, CARS1, HIP1, LIFR, ATG4C, COL1A2, SDC4, SLC34A2

Column: 13059_2022_2740_MOESM2_ESM.xlsx-138_inter_solid_tumor_fusions-right
Caption: To start with, we collected **2**  Additional file 2: Table S1. Curated oncogenic fusions from the COSMIC and TumorFusions databases
Genes (67): MAST1, PDGFB, SYCP1, BCOR, DDIT3, FEV, FBXO38, POU5F1, LHFPL6, NFIB, CREB1, CCNB1IP1, BAIAP2L1, FLI1, SSX1, NTRK2, CYP39A1, WDFY2, JAK2, NCOA2, MAML2, COX6C, GLI1, ERG, ETV4, ATF1, NR4A3, WT1, NRG1, EZHIP, NTRK1, CREB3L1, CREB3L2, ETV1, EBF1, ZNF444, NFATC1, ROS1, USP6, RAF1, SMARCA5, SSX4, ETV5, PLAG1, SP3, FOXO1, FOXO4, NFATC2, CDX1, DUX4, EHF, LPP, SUZ12, BRAF, RAD51B, YY1, SSX2, ALK, PHF1, TFE3, FRYL, FHIT, KRAS, RET, PPARG, PDE8B, PBX1

Column: 13059_2022_2740_MOESM2_ESM.xlsx-fusions_in_TumorFusions-GeneA
Caption: To start with, we collected **2**  Additional file 2: Table S1. Curated oncogenic fusions from the COSMIC and TumorFusions databases
Genes (49): MKNK2, AHNAK, GRK2, DDX20, PICALM, UVSSA, BCR, LYZ, CHST11, AZU1, MECOM, CTDP1, BZW2, PHF21A, TTYH3, MPO, PLAUR, DNMT3B, PTPRJ, SLC35G6, WDR18, KSR1, CDC73, PRMT1, ZNF585B, ABCC6, KAT6A, ZBTB7A, CHD1, NCOR2, SEC63, PML, RUNX1, DOCK6, DPM1, SIK3, WSB1, GPR141, LTBP1, NUP98, MYH9, RPS11, MAEA, TRAF7, CBFB, C2CD2L, KMT2A, HNRNPH1, LRBA

Column: 13059_2022_2740_MOESM2_ESM.xlsx-fusions_in_TumorFusions-GeneB
Caption: To start with, we collected **2**  Additional file 2: Table S1. Curated oncogenic fusions from the COSMIC and TumorFusions databases
Genes (54): MTOR, ELL, NBR1, PHAF1, SLC66A2, RUNX1T1, TNK1, YJU2B, GRID1, H2AX, STAT6, MAD1L1, MYH11, ONECUT1, CACNA1C, RPN1, ANXA1, CREBBP, TLE6, MAEA, DDX21, RARA, BIRC6, ARB2A, SCARB1, ATP1B4, FAR1, MLLT10, WDR24, NFATC1, ERG, TENM1, C2CD2L, ABL1, GLIS2, DDX10, ZBED4, SH3D19, GUSB, CTBP1, NSD1, FLT3LG, MECOM, AFDN, TBX15, MLLT3, FIG4, MDM4, BRD1, CFAP68, MARK4, RNF126, FBN3, TYK2
